Paper: PMC11841089
Source: Rummagene, which extracts columns of genes from supplementary tables. Genes are given as human symbols even where the study used another organism, and not in the table's order.

Column: main.nxml-Table_2-Protein
Genes (10): A2M APOA4 APOB APOC2 APOC3 APOC4 APOL1 IGF2 PLTP RBP4

Column: main.nxml-Table_4-Protein
Genes (12): A2M AMBP APOA4 APOB APOC1 APOC2 APOC3 B2M ITIH4 PLTP PTGDS RBP4

Column: mmc1.pdf-0-Proteins
Genes (6): A2M AMBP APOA1 APOA2 APOA4 APOB

Column: mmc1.pdf-1-Proteins
Genes (13): APOC1 APOC2 APOC3 APOC4 APOE APOL1 APOM B2M CETP HPR IGF2 ITIH4 LCAT

Column: mmc1.pdf-2-Proteins
Genes (10): LCAT LPA PLG PLTP PON1 PON3 PTGDS RBP4 SAA1 SERPINA1

Column: mmc1.pdf-3-Unnamed_0
Genes (28): A2M AMBP APOA1 APOA2 APOA4 APOB APOC1 APOC2 APOC3 APOC4 APOE APOL1 APOM B2M CETP HPR IGF2 ITIH4 LCAT LPA PLG PLTP PON1 PON3 PTGDS RBP4 SAA1 SERPINA1
